Source: Rummagene, which extracts columns of genes from supplementary tables. Genes are given as human symbols even where the study used another organism, and not in the table's order.

Genes (10): ADAM15, CRIPT, GINS4, POLR1E, RAE1, SUPT4H1, TCF7L2, TSN, ZIC2, ZNF622
Column: 41467_2022_35595_MOESM9_ESM.xlsx-RiboSET_SignalP-gene
Caption: for genes in RiboSET or PhyloSET (and RiboSET_ext) in comparison to UntranslSET (Supplementary Data **6**)  Supplementary Data 6

Genes (18): ARPC1A, ATP1B3, COX7C, CYSTM1, EEF1B2, HMGCS1, HNRNPR, POLD4, PPA1, PPP4R2, PSENEN, RGS10, RMC1, RNF149, RTCB, SLC25A32, SNX5, VMA21
Column: 41467_2022_35595_MOESM9_ESM.xlsx-RiboSET_TargetP-gene
Caption: for genes in RiboSET or PhyloSET (and RiboSET_ext) in comparison to UntranslSET (Supplementary Data **6**)  Supplementary Data 6

Genes (51): ABHD5, ACSS3, ACTBL2, ADAM15, ARL6IP4, ATP1A2, BCL2, CASKIN2, CHST15, CLEC3B, CRIPT, CTSS, CYP4F11, DDX56, E2F2, FAM167B, GID4, GINS4, GTF2B, HHIP, HNRNPD, HOXD4, HPN, ID3, KLK6, LDHC, LRFN4, MT1F, NLRP4, NMD3, NUP43, OPCML, PCDH11X, POLR1E, RAE1, RASA3, RBP5, RHOH, SLC40A1, SSTR5, SUPT4H1, TCF7L2, TSN, TTC27, TTC9C, TXLNB, YTHDC2, ZIC2, ZNF138, ZNF622, ZNF729
Column: 41467_2022_35595_MOESM9_ESM.xlsx-RiboSET_ext_SignalP-gene
Caption: for genes in RiboSET or PhyloSET (and RiboSET_ext) in comparison to UntranslSET (Supplementary Data **6**)  Supplementary Data 6

Genes (81): AFG1L, APOBEC3H, ARL5B, ARPC1A, ARPC2, ASRGL1, ATP1B3, AZIN2, BARD1, BUB1B, C1orf35, CAPZA1, CD4, COX7C, CPSF1, CYP4X1, CYSTM1, DDX10, DDX3Y, DOCK9, DPF2, EEF1B2, FAM43B, GGA1, GNG4, GYS1, HAGHL, HDAC11, HMGCLL1, HMGCS1, HNRNPR, HPRT1, HSPA1A, IFI27, ILK, ITFG2, KGD4, KIF23, LLGL1, LMCD1, LSM8, LYPLA1, MCF2L2, MDH2, MOB3B, MRPL38, NFS1, NUP62CL, PBDC1, PIP5K1C, PNO1, POLD4, PPA1, PPP4R2, PSENEN, RDH13, RGS10, RMC1, RNF149, RNPC3, RPGR, RTCB, SCAMP5, SH3YL1, SLC25A32, SNX5, STKLD1, SULT4A1, TMEM86A, UBA7, UGT3A2, UHRF2, UNG, VHL, VMA21, WIF1, ZNF12, ZNF264, ZNF584, ZNF670, ZNF85
Column: 41467_2022_35595_MOESM9_ESM.xlsx-RiboSET_ext_TargetP-gene
Caption: for genes in RiboSET or PhyloSET (and RiboSET_ext) in comparison to UntranslSET (Supplementary Data **6**)  Supplementary Data 6

Genes (12): C1QL2, C1QL3, C1QL4, CDC42SE2, CERS6, GFRA2, KDSR, ORMDL1, PCDH10, PRRG4, SLC60A2, TMEM161B
Column: 41467_2022_35595_MOESM9_ESM.xlsx-RiboSET_PhyloSET_RiboSET_ext_De-Unnamed_1
Caption: for genes in RiboSET or PhyloSET (and RiboSET_ext) in comparison to UntranslSET (Supplementary Data **6**)  Supplementary Data 6

Paper: PMC9789052 (part 3 of 3)
